Paper: PMC4535873
Gene lists read by software from the paper's tables and supplementary files (Rummagene). Names were converted to human gene symbols, whatever the organism studied; row order is not kept.

Column: main.nxml--Biomarker_gene
Caption: potential role as biomarkers in human cancer. 31 genes were identified as potential biomarkers (**Table 2**)  Biomarker molecules among the driver genesADAM12AGR3AURKABCL2CLDN7CRPCYP19A1DCCEXO1FGFR2GSTM1HLTFICAM1IDO1IGF2BP3IL6IL6RINHBAINSRMGMTMS4A1MUC4OVGP1PTGS1PTK2PTP4A3SLC16A1SMAD4STK11TP53ZNF217
Genes (31): INHBA, CRP, ZNF217, IDO1, FGFR2, GSTM1, CLDN7, BCL2, SMAD4, EXO1, SLC16A1, OVGP1, MGMT, ICAM1, TP53, IL6, STK11, IL6R, DCC, PTP4A3, HLTF, CYP19A1, PTK2, AURKA, MUC4, INSR, IGF2BP3, ADAM12, PTGS1, MS4A1, AGR3
